Paper: PMC8444979
Source: Rummagene, which extracts columns of genes from supplementary tables. Genes are given as human symbols even where the study used another organism, and not in the table's order.

Column: Table_2.xlsx-Sheet1-Symbol
Caption: transcript abundance of each marker gene in these NK cell phenotypes are shown in **Supplementary Table 2**  NK phenotype TS transcripts. The abundance of each marker gene in the TS of NK cell phenotypes  Click here for additional data file
Genes (78): DDX60 ARC LGALS9C CLEC6A LINGO2 GBP5 LGALS9B IARS1 CDC42EP2 C19orf38 FRMD6 CD38 CYBRD1 EDN1 CRTAM LSM14B AMT GSTM4 DNAJC10 BHLHE40 ARHGEF17 BATF2 LINGO1 GLB1L2 CIITA DAB2 GAB1 IGLL5 DIP2C CHDH ACOT4 EEF2K IFT140 LRRC25 DNAJC5B ATP2A2 APOBEC3B ENPP5 H4C16 FAM151B KLF16 H4C3 FAIM JMJD7 ADO ARMC2 MTRES1 FBP1 KALRN GNGT2 CLEC4D APLN ARHGAP32 CPEB1 ADAM28 HNRNPA1 EGR2 DUS1L IGFBP4 FCRL6 NIBAN1 AVPI1 GPR146 KIF11 GNB5 IL31RA CD209 BEX2 ANKRD22 CRH HIP1R CAPS2 DUSP1 DET1 CATSPER1 FCGRT GPR35 EEIG1

Column: Table_2.xlsx-Sheet1-Symbol_1
Genes (76): WDR27 ZNF341 MED19 TPM2 PMP22 SYNE2 MEFV ZNF365 PILRA SLC1A7 RNFT2 ZNF684 PLAAT3 MT1M POTEE SERPINF1 PRLR RASGRP4 NEURL3 METTL1 PLB1 TMEM191C THRB LSR ZC3H7B SLC11A1 TSEN54 MRAS PCOLCE2 PTTG1 NCKAP1 TIPE3 SPINT2 SCML4 PDE4A ZC2HC1A PLIN2 RBP4 PRSS23 SAMSN1 TSPAN17 RCBTB2 PPBP PCGF1 NKG7 SOX12 SDSL PF4 XPNPEP2 STING1 PODN SGCB POTEM PTPRF MRM1 PLXND1 PPP1R9A XKR3 MAML3 SERPINB7 TLR2 TAS2R30 ZDHHC18 POMZP3 MC1R RNF24 RPS6KA2 MITF SLC39A11 PIM3 MGAM TSC22D3 SLC7A7 PTAFR PHLDA1 SHROOM1
